Paper: PMC10853519
Source: Rummagene, which extracts columns of genes from supplementary tables. Genes are given as human symbols even where the study used another organism, and not in the table's order.

Column: 41598_2024_53381_MOESM5_ESM.csv--Unnamed_6
Genes (1088): LGMN DNAJC3 PAPOLA HSD17B1 HMGB1 MYL12B NRIP1 PALLD APLNR LGALS3 HEXB HSP90B1 ITM2C KHDRBS1 RAN SMARCC1 PCLAF RPS6 GSTO1 MRPS6 EPHB1 APLP1 ARHGDIB EZH2 PLAAT3 CCT3 HNRNPR CNMD UCHL1 GJA1 CSNK2A1 NR6A1 SSRP1 NAP1L3 RPL15 COTL1 C19orf53 UBA52 CKB S100A6 HAS2 PRP4K NDUFB6 RPS29 SUCO GOLGB1 EIF3A RHOBTB3 ANP32B ASGR1 SLC38A9 BRD4 APOM ID1 AMOT RPL21 SPARC MT-ND5 TPT1 DPPA4 LYPD3 PAICS RPS28 TM7SF3 EEF1A1 TMX1 APOA2 HAND1 BTG1 MYCBP2 ARGLU1 GSTK1 APOB MAP2 IFITM3 HNRNPH3 DIAPH2 CLEC10A CAPN2 SPON1 FABP5 THY1 COBLL1 MYOF DDOST RPL10 PEG3 HSP90AB1 DAD1 CALB2 MTHFD2 PDLIM1 TMEM14C IQGAP2 TOMM7 APOA1 RGS16 TIMP1 CCT6A NDUFAB1 COX7A2L ROMO1 SRP14 ITIH5 DNAJC1 YBX1 TENT5A PGRMC2 NUCLEOLIN PAK1 PTTG1 PEG10 ACTN1 UPP1 BZW2 CD99 P4HB BHLHE40 FRZB TTC3 SNRPC PGF ENC1 CDH2 TMEM40 RPF2 MRPL57 LEPROT CBR1 KDELR2 SNRPF EID1 CYB5R1 RPL6 ARPC2 DSC3 TXNDC17 CHD4 KRT7 RASA1 COX6C RPL7A UBE2L6 PSMA7 SLN CYP11A1 TXN EIF2S2 MRPL13 TGOLN2 LSM7 LAYN PRSS23 CDH11 COX7B RPL12 PAPSS1 RPL36 LAMB1 IGFBP2 C1orf115 H2AZ1 ELOVL5 LCP1 AFDN NEU1 PPM1G DPYSL2 ADGRG1 DDX5 RSL1D1 CCAR1 SRSF2 XRN2 CSF3R GATA2 JPT1 MYDGF MYO6 DRAM1 ARHGAP18 NFKBIA EMP1 CHAF1A DCAF6 STMN2 RPS16 GLB1 CCDC167 DAB2 PSMB5 FLRT3 LIX1 CLTA CD59 MYBPC2 KHSRP MT-CO2 XRCC5 NUPR1 ANXA1 RPS8 CPE HSPB1 SPATS2L PAIP2 SNRPN EIF1 GOLGA4 PSAP RGS4 SPARCL1 RPS27L MTUS1 SEMA6A SLC38A2 CTSV ATP5PO CEBPZ RPL26 SNRNP70 MGST3 ACTA2 COXFA4L3 CXCL14 SMC3 EPHA4 DCN TACSTD2 EIF5 SQSTM1 COX8A COL6A2 CTSL MSH6 MOXD1 TUBA1B RPL41 RPL39 RAB17 CTSB IQGAP1 EDNRB SNRPD1 JUND PDPN WLS PERP ATP5MC3 NUCKS1 IGFBP7 RPS21 CLEC1B EXOSC8 LRRN1 APLP2 EIF3E WDR43 MERTK TMSB4X MT-ATP8 SAT1 RPL7 PSIP1 RPS15A PLAU HINT1 SH3BGRL3 RTRAF SLC25A6 NPNT MARCKSL1 TIMM13 MT-ND6 FNBP1L RPL18 PPIB MCFD2 TOP2A ABRACL POSTN FAM114A1 CCND1 SPP1 METAP2 SFRP2 ATP5F1E MVD CD46 CHD2 NCOA3 CSRP1 B2M UBE2J1 H3-3A SPINT2 MT-ATP6 ADAMTS18 ATRX DUT SLC25A3 CNN3 CAVIN3 RPS3A IL6ST NRP2 NID2 PSMB1 TAX1BP1 PRSS8 TACC1 LUM RPL23 MT-CO3 LAPTM4B SKIL SMC1A VCAN NR2F2 COL6A3 FHDC1 RPS3 MAN1A2 ID2 GLA ST6GAL1 TRIM55 ALDH2 FZD3 IGFBP5 MT-ND4L MEIS2 LUC7L3 THSD7A PNN CALM1 MGST2 MBNL3 HMGA2 RPSA CRABP1 SELENOT ZNF292 KIF5C TFPI RPL32 NME1 RBM47 PLD5 DBI TGFBI GABRP IGF2BP1 TGFBR3 RARRES2 CLIP1 GLO1 COL1A2 PFDN5 PHLDA1 PON2 DLK1 PNISR UGP2 RABGAP1L ATP6V1C2 FST CLSPN HNRNPU S100A11 PARVA TPI1 FBL PALM3 RPL31 MDN1 CALM2 ATP5F1A GNAS KCNMA1 ZNF114 ADD3 APEX1 TUT4 DNMT3B NAE1 OAZ1 CENPF ARHGAP29 HNRNPC OCIAD2 NLRP2 AKR1B1 GSE1 UBN1 SSR1 COLEC12 DDX21 NDUFB2 LMNA RGS13 HMGB2 RPL19 SPTSSA PSMB6 SERPINB9 ENO2 ZC3H13 CLDN4 EGR2 HSPE1 ZNF462 CENPU SMC4 RTN4 ARPC5 ATRAID RPN2 SF3B2 CDC123 WWC2 PRDX4 CDCA7L NACA CLMP MYLK NDUFB4 RPL10A DST SHTN1 DNAJC15 ERVH48-1 MYL4 RPL9 TMEM141 ROCK2 C1QTNF6 KRT19 MATN3 VTCN1 RPL14 TRMT112 JUN COL6A1 DCXR ID3 COL3A1 TSHZ2 CALM3 LMAN2 MYH10 GALP HMGN5 LSM4 PIMREG BUB1B ATP2B4 MYO10 SSR4 PTGES DYNC1H1 CLDN7 CTSA FN1 SEPHS1 COX6B1 CGA CSF2RA PODXL NME4 DYNC2I1 STMN1 VCL RABL6 TSPAN5 RPS27 S100A9 CCND2 LRPAP1 RPS24 EIF3H VWA1 MATR3 RPL27 COX5B SIGLEC5 RPS18 STARD10 SERBP1 VASH2 DLX3 PDIA6 ADAMTS9 AKAP12 USP9X YWHAE STRBP MKI67 LYPD6B EPCAM RPL11 NLN JADE1 SERPINH1 HAPLN1 HLTF TCIM ANKRD1 HLA-C ADM ATP6V0E1 PLPP1 APMAP NDUFA6 TCF12 RPS11 MARCKS BOD1L1 SYT6 STS HSP90AA1 NR2F1 RPL8 PAGE4 FLNA CCNI RPL22 FDFT1 MFGE8 PSMA5 ACOT13 SRRM2 RRBP1 SHISA5 EIF5B ARL2BP IGF2 TMED10 PPIA MT-CYB APOE PTPRZ1 LRRFIP1 PSMD14 HDGF COX7C ANXA2 UBB GAP43 SMARCD2 GNL3 ANXA5 DSP GADD45G HDAC2 FKBP3 MFAP5 SNX2 MPZL1 RIF1 EMC7 FAU HSBP1 TUBA1A RPS12 SLC38A1 U2SURP MTA3 GABRB3 CTSC GSTP1 RPL4 SFRP1 SARAF ANP32E DKC1 MANBA SUPT16H ATP5ME RAC1 PARP1 RACK1 LARP7 CLDN3 MAGED1 PMAIP1 RPS14 FTL SOX2 LAPTM4A APOC1 CAST CTSD ARL8B RCN2 CBX1 UBE2K NDUFS6 TPST1 PHACTR2 COL12A1 INSIG1 USP44 RBM25 ADAMTS19 OST4 ECH1 EIF2AK4 PAWR CTNNB1 HMGA1 MDK COX4I1 MEST PTMS CXADR GAL RPS23 CYP19A1 HNRNPM NPC2 MCM3 FGFR1 ODC1 NDUFS5 KCNN4 AHNAK RPS13 CLDN6 CCN1 TAGLN CYB5A PLIN2 CD74 SELENOW CHD7 DSC2 ILF2 SSBP1 IGFBP3 PTMA RPS4X FADS1 PSAT1 ATP5F1C CSDE1 RPL37A CBX3 LGALS2 EMP2 DPP4 UQCRQ S100A16 HNRNPD ETV1 IFI6 MAN2A1 PEBP1 SCAMP2 PARK7 LGI1 ALDH1A1 DYNLT1 ANP32A ANXA3 ECHDC2 HSPD1 SPTBN1 TMSB10 SLC40A1 ANKRD11 SIL1 TMED9 TNNT1 RPS5 RSF1 PDHB DEK SRSF3 FOLR1 FOXO4 S100A4 DEPP1 CD9 HSPB8 RPL34 APELA GADD45GIP1 ABCF1 PAPPA2 NES BMP4 SLC2A1 KRT23 ALAS1 ELOB CCSAP SLC7A8 SMARCA5 ACTC1 LIMA1 GTF2A2 PKP2 DMKN SOD1 GNB2 TRIM71 SREK1 KRT18 CTSH PSMA3 UQCRB BAX COX7A2 COXFA4 DSG2 RPL38 ZFAND5 P2RY6 BPTF EIF4G2 SEM1 CD63 DUSP6 CADM1 MT-ND4 BCAP31 AASS SPCS3 SNRPD2 HSPA4 SPAG9 S100A10 EZR ATP5F1B NTS UBE2T LARS1 MXRA8 SCG3 TPM2 MAD2L2 PABPC4 TPM1 NASP SPECC1 HAND2 POMP UACA REEP5 CCDC88A TRDN GAPDH SOX11 HOXB6 RSPO3 RPL13 KTN1 CDH1 CRIPTO COX5A GPC3 PRKCB SLC7A3 RGS5 MT-ND1 KIF1A COL1A1 PSMB2 MED13 HSPA5 EEA1 LDHB RPL24 ATP5IF1 TUBB2B RDX BAZ1B SH3BP5 SSR2 RIMS2 CYC1 CYBA RPS15 WDHD1 RAD21 PLCD1 OS9 SLC3A2 TMBIM6 RPS2 KLF6 RANBP1 GLIPR2 RPL35A AIG1 SLC16A11 RBPMS2 MIXL1 CNTNAP2 PRTG EIF3M JARID2 ACAT2 NNAT REXO2 ATP5PF BDP1 ARID3A EGFR SFPQ MYL6 GDF15 RPL36A EIF3K CCT2 RNF149 RPLP1 L1TD1 CYP4X1 MAP4K4 PTN MDH1 SHISAL2B LAMP2 H4C3 SPEN CALU FXR1 HMGN2 BCAT1 RPL35 NHERF1 TMEM97 TFRC HTATSF1 ELF3 CSTB LSM5 TMEM59 HNRNPAB GSN ANAPC11 EDF1 WSB1 ATP6V1G1 DHRS7 NOP56 RPLP2 NKTR PHGDH SLC49A4 MT-ND3 SRPRA MPC2 NDUFA12 PITX2 ZMYND8 HELLS ARF1 PSMB4 ALPL TPM3 HNRNPA1 S100P RPL22L1 VAV3 PFN2 SYNE2 CHLSN TMSB15A RAB3B SECISBP2L TERF1 SERPINE2 RPL13A UQCRH NEFM S100A14 XAGE2 NDFIP2 RPS7 MT-CO1 FYB1 RBBP7 KRT8 TFAP2A YWHAB RPL27A EIF3J QPRT PRRC2C NAP1L1 DDX18 GPR37 MATN2 HSD3B1 BEX3 CCR7 HERPUD1 CPVL ATP2B1 SLC27A6 TARS1 ENY2 RBX1 STOML2 SIX3 ATP1B1 PRSS12 ITGB1 NPM1 S100A13 RAB11FIP4 TUBB EPAS1 PDIA3 GRN TPP1 COX6A1 SOX4 RPS9 FTH1 FRMD4B PMEL CMYA5 PTTG1IP CUTA ARID5B PLD3 FBN2 MSH2 CIAO2B VPS29 EMC4 RPL37 ATF3 LIN28A PSMB3 IGFBP6 RPL30 CANX MVP TRIM24 ATP6AP1 RAB31 ISG15 GATA3 MAP1B DYNLL2 SESN3 RPS20 SNRPD3 PRPF40A ERH HNRNPDL RPL3 MT-ND2 ITPRID2 DHCR24 MACROH2A1 TMT1A COL2A1 NOP58 TPBG FOS CRABP2 LMAN1 TMEM258 MGST1 PLCXD3 NDUFA13 EPHA7 MAP2K2 SORT1 SLC44A2 MRPL51 PIK3R1 PAK1IP1 CD24 RPS25 RHOA MME ILF3 BASP1 CALR SLC39A10 TKT GMNN LRP2 PGRMC1 ENO1 ACTG1 MUC15 RPL18A CALD1 CKAP4 FUS SCD RSPO2 FGB COL11A1 C1QBP LGALS1 CLU TNNT2 SLIRP TCEAL9 PFN1 CD55 HLA-E BTAF1 VSNL1 COL5A1 COL18A1 VGLL1 CHN1 SLC4A7 CD164 PSMA4 ADAM10 LIPG CST3 SLC2A3 SEC11A SLC22A11 RBM3 FBLN1 RPL5 STOM UQCR10 BRD7 TP53I11 TMEM88 TMED3 NABP1 AP3D1 MTTP CCT4 ATP5MJ PRDX6 CNBP LAMP1 RPLP0 AREG GRHL1 SNCA JMJD1C PKM NUCB2 TMEM147 SELENOH CA4 SON RPS19 VIM SET RPS27A TBCB SLC25A5 DKK3 MRPL42 SPCS1 ATP2C2 ATF7IP2 DPY30 TMEM98 IGDCC3 ANKS1A RNF7 FGFBP3 DSTN SRSF7 SEC61B RTN3 HNRNPA2B1 POLR3G OSBPL9 ATP5MC2 CBX5 PTOV1 GNAI2 LAMA1 PRDX1 LYAR SLC16A1 UBE2D3 PABPC1

Column: 41598_2024_53381_MOESM6_ESM.csv--Table_S3_Differentially_expressed_genes_analyzed_by_pairwise_comparisons_of_one_cluster_compared_to_another_cluster
Genes (1427): SNU13 AIMP1 DUSP6 DKC1 LAYN VTCN1 EIF4G2 FN1 BEX3 MEST NIPSNAP1 DSP KRT7 P2RY6 TUT4 CD63 SQSTM1 TLN2 KLF6 RPL10 TRDN TUBB6 CCDC34 FOS EPB41 NOLC1 TMSB10 TIA1 HMGA2 ADAMTS18 GNL2 TMA7 CMTM6 CLDN7 DPYSL2 TMBIM6 ROMO1 COLEC12 MESD SCG3 MRPL57 WDHD1 SEC11A FXYD6 PLD3 TTC1 RPL9 GTPBP4 MT-ND1 NDUFAB1 CALM2 ZFAND5 C12orf57 SMARCA5 TRIM24 CTSA CCDC152 FXR1 RPA3 RPL19 PKM VCL TIMM8B NUDC TMEM258 CTSV SNRPN CFL1 FBL CTSD KCNMA1 EEF1A1 MAN1A2 HNRNPA0 RPL34 SNRPG PSMB3 CSNK2A1 IGFBP3 SLC7A8 ID3 ADD3 CSDE1 SMAGP HDGF FZD3 RBP1 IQGAP2 PTN SFRP2 IFITM3 HNRNPU CLSPN MME NDUFS5 YIPF6 RACK1 CKAP2 NAE1 SERF2 TAGLN CSTB LEPROT RASA1 PPP2R2A TMT1A TFPI APOA2 EIF1B MTF2 RPS3A TIMM10 WWC2 RPL4 TUBB2A ISG15 SOD1 RGS4 SMIM19 COA4 CALR PODXL FGB ATIC TNNT1 DYNLL2 PTMS GDF15 SEM1 PSMA3 RPL8 GPX4 KIF20B RPN2 SLC16A11 IFI6 HSPA9 HNRNPH3 GPC3 EIF3A DBI RABL6 STOM LAMA1 SF3B2 NARS1 SRRM1 ZWINT COXFA4L3 TXNRD1 RAI14 TAF7 PRSS12 SRPK1 MIS18BP1 LMNA NDUFA1 COX7A2 PMEL DNAJC8 SRP72 YARS1 FUBP1 RPS19 TIMCC HSP90AB1 CYC1 RPS9 RPL14 PRDX4 GSTP1 DDOST ATP5MC3 VIM DIAPH2 TMSB15A EEA1 FAU IPO5 UBXN4 MAN2A1 CTSH DDX24 MT-ATP8 RPL11 S100A11 PHLDA1 DPP4 RPL21 CPVL MUC15 FSTL1 PXDN NONO CGA MT-ND4 SF3B6 UQCR10 NTS EIF3D PALLD ZFP36L1 OS9 AIG1 CKAP4 CMAS MTUS1 SELENOW TPI1 CYCS MRPS15 MAD2L2 UQCR11 MRPL22 NDUFB4 GAP43 MRPS6 GLO1 C1orf21 EPCAM RPLP1 GNB2 RHOA DNAJC1 ITM2B SQLE TFAM GULP1 CANX MYL6 MSH6 DCUN1D5 RSL1D1 YWHAE RSL24D1 HSPE1 RPL10A LGI1 CLEC10A APEX1 CTSL S100A13 PNN TMEM98 METAP2 MYO10 SFPQ RARRES2 PRKCB ELOVL6 SEC61B CBX1 ORC6 ATP5F1A RPF2 ROCK2 HLA-C POSTN SET RPL23 MPZL1 SH3BGRL3 RPS28 LAMC1 CCT3 COX6B1 PIMREG EMP1 RGS5 SLC16A1 MORF4L1 SH3BP5 ATP5PO XBP1 SELENOF NPM1 DENR MAP7 NUPR1 RDH11 CNMD PARP1 TRIP6 PAK1 UBE2I CNBP HDDC2 BAZ1B RIF1 NQO1 EPAS1 HEXB CCAR1 MKI67 APOA1 DCTPP1 CIAO2B RPS23 PFN1 RPS20 COL2A1 MIF PDIA4 WLS COX4I1 MGST2 GATA2 BTAF1 PTGES3 INSIG1 C1QTNF6 QPRT LDHA RSF1 RPS25 PCDH18 EDF1 EIF3K PTPRZ1 RPL31 HACD3 MACROH2A1 UXT DSG2 PTGES RAB3B NPNT ENSA YWHAZ ATP1B1 SIGLEC5 CAPN2 SUPT16H APRT UGP2 LSM3 ATP5F1E LGMN RGS16 SEC13 ENAH ELOB COA1 ELOVL5 ATF3 PAWR MPC2 FYB1 CCNG1 RDX NDUFA6 BCCIP TUBB2B TMED4 SSR2 AIF1L IGFBP6 ATP5F1B CBX3 WSB1 FBN2 COXFA4 ARL8B SLC25A5 CD46 PRKDC PPIB SPTSSA TP53I11 FAM114A1 STRBP H2AZ1 SPINT2 HMGCS1 MYL12A MFGE8 KTN1 CAST TRA2B POLR1F CFDP1 CTNNB1 NOL7 S100A9 DNAJC3 MCFD2 DPPA4 SH3YL1 FTL DST CHN1 GART XAGE2 JARID2 IFT57 TCF12 HNRNPAB DMAC1 PFN2 NRP2 GAL HSD3B1 NUCB2 RPL12 SLC44A2 DPY30 ILF2 RRP1B CCT2 MYL9 FADS1 WDR43 APELA TMEM106C ATP2B1 DNMT3A KRT18 GALP RPL27 SDC2 AMD1 RPL39 REXO2 DYNC2I1 MACF1 PHB2 CDH11 SRSF2 NDUFB10 DYNC1H1 SNRPD1 PSMA4 MT-ND5 LSM4 JMJD1C SSR1 DCN COL18A1 REEP5 BOD1L1 CYP19A1 TCOF1 GTF2F2 BRD4 ATP5MC2 NDUFB6 APOC1 PSMA5 GATA3 SLC25A6 VSNL1 PPIC SPECC1 TXNL4A UBL5 CDC37 MCM3 PEG10 TPBG C1QBP SIGMAR1 PITX2 PHF6 YBX1 DEK TMEM88 POLR1D CYBA ATP6V1G1 ANP32E SHISAL2B ABRACL BUB1B MYH10 SNRNP70 SON RPAIN PPM1G IFITM2 UACA CALM1 SERPINH1 BCAT1 CAPNS1 RPN1 SCAMP2 TIMP1 CD24 SNRPE SMARCA2 TPM4 TACSTD2 HOXB6 LRPAP1 MRPL20 MDK KIF1A BUD31 ACP1 SEMA6A EIF2S2 LAMB1 MAP1B CBX5 RIMS2 MAP4K4 NUCLEOLIN VPS29 DPYSL3 NASP EMC7 SUCLG1 HMGN2 MEIS2 EEF1E1 TMEM141 RTF1 LIN28A ARPC2 HLA-A NDUFA12 SKP1 RBM25 DYNLRB1 NDUFB9 EZH2 AFDN SFRP1 CRTAP UPF3B EIF4A3 BEX1 AP3D1 DCXR MRPS26 PAK1IP1 ARHGAP29 TGFBI ST6GAL1 LSM6 DHCR24 GPATCH4 EXOSC9 GLUL SARAF HMGN1 RPS18 PRIM1 CCNI EIF4EBP1 DDX46 ANK3 ARID3A NUCKS1 TMEM256 DAB2 ACTC1 PLCD1 TRAM1 PPDPF MGST1 CRIPTO MRPL51 CHLSN ERLEC1 CCT4 SPTBN1 IGDCC3 NNAT SLC40A1 H3-3A FRZB GABRB3 RPL7 CHCHD1 MYEF2 SERPINB9 LRRN1 IGFBP2 RAB31 RPS13 ALCAM TGOLN2 HDLBP COL6A1 PPP1R12A SYNCRIP PSMB7 TRMT112 CCND1 BASP1 GSTO1 ZFP42 ENO1 PFDN4 UPP1 TACC1 IL6ST LCP1 COL11A1 CD59 TUBA1B EIF1 MDH1 EEF1D TPM3 ACOT13 CDH1 DNMT1 ARHGDIB ID1 PA2G4 EDNRB GOLGA4 MT-ATP6 CEBPZ MGST3 ADGRG1 KPNB1 SLC3A2 TTC3 CHD7 SSR3 ATP5PF TMEM147 MRPL11 MAGED1 PRSS23 PEBP1 DNMT3B ANKRD1 RAN HLTF GSN CALU TMED9 NME4 MTHFD2 CST3 HNRNPD CADM1 STMN2 OCIAD2 COMMD6 PHACTR2 FKBP3 COPS9 CCT6A HM13 LEPROTL1 SLN CBR1 THOC2 NDUFA13 UQCRB COX5B HNRNPC ADM MCM6 SNRPB TUBB SRSF7 PTTG1IP RUVBL1 CKS2 RPL22 H1-0 TPGS2 RPS2 KHSRP LAPTM4B G3BP1 TBCB RPS6 FTH1 PLS3 MAP2 POLR2G CCN1 IGFBP5 FGFR1 TAF1D POLR3G KIF5C APOE PSIP1 RPL23A MCM4 RPS21 CLU RPS15 GLB1 TMEM50A EZR LUC7L3 LYAR TUBA1A SMARCC1 SLIRP UTRN CXXC5 CENPF HMGA1 CMSS1 BRD3 CD2AP RAB11FIP4 CENPX SRSF5 COL1A2 EPB41L2 DYNLL1 CWC27 MARCKSL1 ZMYND8 JUN BTG1 PARK7 CHD2 BCAP31 ERP29 RPS27 SF3B1 DHRS7 DAD1 GINS2 PSMB5 CCDC186 SKIL PTTG1 PGRMC2 BHLHE40 MTDH BIRC5 OAZ2 RAB11A PFDN5 UTP11 LIX1 SEC11C RPL30 OSBPL9 USO1 AP2M1 FADS2 UBE2L6 CSRP2 TPM1 GAPDH CD9 SLC7A2 COX7B IGFBP7 HSPA5 PRRC2C RER1 LTAP1 DDX1 SNRPD2 CCDC88A G3BP2 RPL28 GLA NDUFB1 XRCC5 EIF3M SMC3 ODC1 EXOSC8 HNRNPA3 EPHB1 P4HB PDIA6 ECH1 RAB2A HNRNPDL TCEAL9 TMEM160 PSMD8 KLHL23 CALM3 RGS13 MRPL42 PERP CENPE SERBP1 ATP5ME CTSC RPL27A CNN3 ABCF1 EGFR NDUFS4 ACTN1 PNISR HDGFL3 GSTK1 SORT1 CHD4 COL3A1 KRT23 LMAN1 MRPL21 PGAM1 HSP90B1 RNF7 PNO1 PRDX3 ATP5MC1 UCHL1 TBCA RPS15A DNAJC2 PFKP RSPO3 ATP5MK CTHRC1 ATRAID ZC3H13 SLTM TKT CAVIN3 LIMA1 TCIM EIF5B NDUFS6 GOLGB1 ANP32B S100A16 RHOBTB3 TMX1 PPIA BEX2 RSPO2 NDUFC1 LRP2 VGLL1 H4C3 NLN RPL18 SUCO S100A10 COX6A1 PDIA3 ENC1 DEPP1 TM7SF3 COL6A3 GNL3 KDELR1 COL12A1 MFAP5 EIF3H EMP2 MTTP SNRPF RPLP0 ZNF770 NR2F2 SEPHS1 PDLIM1 JUND U2SURP SLC7A3 SOX4 HDAC2 RPS29 ETV1 PAPOLA MT-CO1 KDELR2 COX7C CTSB SERPINE2 ECHDC2 BMP4 PTRHD1 LAMTOR5 HAPLN1 LMO4 NEU1 RPS27L TPT1 MTA3 CLDN6 PRSS8 PGRMC1 SSR4 MT-ND4L GPM6B ARGLU1 NOPCHAP1 HNRNPF OAZ1 RPL18A B2M JAKMIP2 TOMM7 LAMP1 FNBP1L USP9X APLP2 ATP5F1C RPL41 HMGB3 RPL35A RPL22L1 SH3KBP1 ANKRD11 CYB5A RPL7A CNIH4 TRIM71 DSC2 WDR54 NCOA3 RTN3 PRDX6 NR2F1 SOX11 ARL2BP PIK3R1 POLR2I MVD POMP LSM7 ACBD6 TSTD1 EIF3J CNTNAP2 SECISBP2L BTF3 HSPD1 SUB1 HMGB1 EPHA4 NOP58 USP10 MYOF SNX3 C1orf115 CD55 APP RPL36A RPL5 MT-ND3 RTRAF RBBP7 ZC3H15 TMPO TFDP2 BRK1 NEFM TXNDC17 CDC123 HIGD2A RPL37A PTOV1 NFKBIA DSC3 MAGED2 MANF RPS4X TERF1 BUD23 AHNAK ATP6V1D MCM7 CPE PAICS ACTA2 HMGB2 CSF3R YTHDC1 CLMP TFRC MYL4 TMEM59 SPDL1 WDR1 BZW2 RCN2 DCAF6 KRT8 SPEN PMAIP1 LGALS1 SPP1 SLC38A1 ANXA5 CCT5 IGF2 PSMD11 HNRNPR CLIP1 HAND1 CDH2 HELLS PSMB1 COL1A1 CNN2 GMNN DHX15 NOP56 PALM3 CCND2 RPL38 CDC6 PKIB GOLIM4 RPS24 PEG3 FLNA RPS7 RANBP1 DUT RBPMS2 TPR TPM2 RPL3 LARS1 SLC38A2 SCD ATRX H2AZ2 MYO6 MATR3 RALA LARP7 GRN PDPN ANKS1A SRRM2 ARHGAP18 RPLP2 L1TD1 NME1 USP44 ACAT2 FERMT2 SELENOT COX8A ENO2 XRCC6 KRT19 AKR1B1 S100P GTF2A2 MDH2 AKAP12 MCM2 S100A4 PSMB2 EMC4 SIVA1 HTATSF1 MRPL52 LGALS3 COA6 UBE2C NUP37 UBE2J1 TMEM97 RPL36AL RPL32 CD99 LSM5 C19orf53 MANBA MT-ND2 DDX21 CKB GABRP PSMD1 PTPN13 AMOT SELENOH C14orf119 SMC1A TMEM14C PLIN2 SPATS2L SPCS1 GNAI2 UROD LDHB RPS16 RRBP1 FEZ2 SINHCAF PDHB RPL35 FDFT1 DLGAP5 RPL36 NPEPPS NMT1 SNRPC SRPRA PHGDH CALB2 SAT1 NAA15 PGF RPL26 IFI27L2 ARID5B RBX1 TCF25 NACA TARS1 RHOC PSMB6 GSPT1 UQCRH RPL13A STOML2 PAPSS1 RPL37 UBA52 TMSB4X LMAN2 COL5A1 RPL24 HNRNPA2B1 SLC2A3 THSD7A TAX1BP1 ATP6V1C2 SRSF3 LASP1 LUM VASH2 DNAJC15 EIF4A2 GNAS DYNLT1 CUTA EIF5 HSPA4 RAC1 RPL13 COL4A1 COX6C ESD PHIP SEC61G TUSC3 FLRT3 NID2 PCLAF CXADR ITPRID2 METTL5 PRPF40A CAMTA1 ACTB TXLNG PSMB4 SREK1 VAMP8 PRTG STAU1 NRIP1 ATP5IF1 SLC2A1 ANP32A LAMP2 LYPD3 CRABP1 TSR1 NR6A1 CYB5R1 CIRBP EIF2AK4 BOD1 SRP14 XRN2 MYDGF ERH COX7A2L CD164 TSPAN5 NHERF1 NHP2 SSB SPARC ANXA3 CENPW ESCO1 DSTN PDAP1 DMKN SESN3 ANXA2 RWDD1 MOXD1 EPHA7 EEF2 TMED3 GADD45G PON2 CALD1 PPFIBP1 THY1 UBE2T TES TOP2A NKTR PPP1CC FKBP2 DLK1 SHISA5 HSPB8 MT2A CAMLG RPS27A DNPH1 RABAC1 KNOP1 ATP5MG BST2 CLDN3 MT-CO2 FABP5 DTD1 TLE4 RPSA ZNF462 PLPP1 CRABP2 HERPUD1 FUS HNRNPM SYT6 HSD17B1 RPL15 RPS14 ATF7IP2 STRAP PTBP1 GJA1 ANXA1 RNASEH2B MIS18A FST TRIM55 RAB34 PRDX1 GGCT TXN FSCN1 ATP2B4 ATP6AP1 BUB3 RBM47 TIMM13 H3-3B SLC25A3 AHCY ADAM10 STMN1 NDUFB2 ARL3 HSBP1 MRPS34 SNRPD3 FGFBP3 APLNR IVNS1ABP EBNA1BP2 COX5A RPS3 FZD7 PAPPA2 HAS2 CYP11A1 MRPS21 CHAF1A EIF3E SMARCA4 NES SPCS3 FOLR1 CCDC167 ENY2 MBNL3 ALDH2 PPIG CDC50A TMED10 EIF3F PSMD14 GMPS HINT1 ILF3 SHTN1 NLRP2 AKAP9 RPS17 EIF3I SSRP1 ZCCHC17 SELENOP ADAMTS9 SMC4 APLP1 JADE1 RPS4Y1 ID2 NUDT5 MYL12B CLTA NPC2 TENT5A RESF1 OCIAD1 ERRFI1 HK1 CD74 RBPJ PGD COTL1 CCNB1 BPTF OLFML3 EID1 SLC39A10 DDX18 ATP5MJ SSBP1 UBE2K UBE2D3 S100A6 S100A14 SLC4A7 MARCKS PAGE4 VCAN IQGAP1 ITGB1 PARVA GRB2 FBLN1 FUCA2 MRFAP1 HSP90AA1 POLR2F PHPT1 CXCL14 YWHAB NAP1L1 SNX2 PPP1CA HLA-E HNRNPA1 APMAP UQCRQ CLDN4 ARPC5 SOX2 COBLL1 ALPL ARL2 GTF3A PTMA RTN4 MT-CYB CSRP1 RPS5 RPS11 BDP1 TFAP2A SAP18 MRPL13 MSH2 ACTG1 MDN1 KHDRBS1 NOP10 RAD21 MYL6B ARF1 LAPTM4A PLAAT3 EGR2 EEF1B2 PAM IGF2BP1 ZCRB1 PSAP CCT8 PSMA7 ESF1 SYNE2 RPS12 ITM2C CDCA7L GADD45GIP1 DDX5 PKP2 SRI PSAT1 OST4 JPT1 PSMD7 CSF2RA PAIP2 TNNT2 HMGN5 PAFAH1B3 RPS8 LRRFIP1 ANAPC11 ATP6V0E1 ZNF292 MXRA8 GDI2 UBB CENPU RPL6 MT-CO3 MT-ND6 RBM3 THYN1 ADAMTS19 PABPC1

Column: 41598_2024_53381_MOESM8_ESM.csv--Table_S5_Expression_analysis_of_naive_primed_and_BMP_signaling_during_differentiation
Genes (190): ZNF804A CACNA1H ARHGAP40 TNC OXTR MATN2 PPFIA3 MSI1 C14orf132 ZNF516 RIMBP2 CADPS2 CDH10 AXL COL23A1 PIEZO2 CTF1 CPNE5 CXADR NELL1 ERBB4 BRSK1 GALNT14 RBFOX1 PDE1C MYRF TUB SHISA9 OSBPL5 DLK2 ALPK2 KLF12 LPAR2 LYPD6B KCNN2 GPR173 FGD1 PODXL BICD1 CSRNP3 TSPOAP1 COL12A1 ADRA1B CAMK1G SOX9 CGREF1 NXPH2 EFNB3 RNF180 SMTNL2 TMEM98 P3H3 SEMA3C XKR7 IGFL2 NDNF POSTN ARHGEF19 CERS4 ZFYVE28 LRRN4 HAAO MTUS2 PTCHD1 LRRTM4 FAM171A1 LEF1 MAGEL2 WNT5B MUC4 WNK3 WFDC2 GABRP GDAP1 FGF11 GPC5 SMPD3 TAFA5 MUC12 GUCA1A MYOZ1 SMIM10L2B MACROH2A2 ODAM CDON RSPO1 PLD5 SHISA2 HAND1 SARDH CCDC24 LRFN1 TRNP1 EVC RCAN1 ASPHD1 FAM110C FREM1 TIGD1 SPHK1 AGRN NEO1 MRGPRF GNB3 CA11 RAB37 TEX15 DIXDC1 MYO3A ROR2 GPC6 BNC1 TTC39C GABRA5 CDK14 PLSCR5 HOXB6 DOCK3 DYNC2H1 EDN1 PCDH7 KHDC1 CA3 NRTN DLGAP1 TMOD2 MUC16 PCDH9 SORL1 TMEM130 PDGFC VTCN1 FBN3 NOL4 CDH2 TENM4 RFLNA DIRAS2 TNNT1 SLIT3 PRELID2 KIAA1614 CPT1C KIF26A CNN1 GALNT13 KCNMA1 CNTN1 ANO9 DDR2 IGLON5 WNT6 RGS4 SHF DRC11 PDE6B LRRN1 CBARP ELMOD1 FBXO2 NUDT10 KNDC1 MAP3K21 COL9A3 RIMS2 CLDN15 PKDCC ADAM11 PSD UNC5D WNT10B GARNL3 GPR162 XKR6 LDOC1 GPR161 ADAMTS3 SALL2 DMKN HMGA2 CTNND2 CRABP1 ZNF785 ME1 GNAZ UAP1L1 SEZ6L2 ZC3H12B PCDH19 CRTAC1

Column: 41598_2024_53381_MOESM10_ESM.csv--Table_S7_Stream_pseudotime_analysis_of_transition_and_differentially_expressed_leaf_genes_for_all_cells
Genes (44): KLHL4 ALPP FAM151A PLA2G3 CYTL1 GDF7 SOX11 FAT3 SMAD4 ACVRL1 ACVR1 NEFM BMP2 BMPR1B ACVR2A HYAL4 BMPR1A THY1 GDF6 SMAD1 DUSP6 PTPRZ1 STC1 ALPG KHDC1L BMP4 SMAD5 ZDHHC22 AMHR2 TRIM60 KHDC3L BMP6 ACVR2B AMH BMPR2 LYZ BMP5 BMP7 OLAH GDF5 BMP8B HORMAD1 ZNF729 HMX2

Column: 41598_2024_53381_MOESM12_ESM.csv--Table_S9_Stream_pseudotime_iPS_TSd2_transition_genes_branch_S0_to_S1
Genes (55): EIF3A RBPJ ANGPTL4 FTL HNRNPM RPS27A AKAP12 CALM1 ANKRD11 ZCCHC24 DHX33 RPL14 NUCLEOLIN RPS18 S100A10 PABIR3 RPS2 FRZB ABHD17B S100A11 TM4SF1 TSTD1 RPS3 SIX1 ATOH8 TMSB4X APBA2 KRT8 NMU SPP1 ZC3H13 NR2F1 RPL31 FGFBP3 MYL12B RPS19 FTH1 ANXA2 SLIT1 KRT19 GAPDH NCAM1 DOC2B ZIC3 SOX4 CRABP2 PUM1 ANXA1 KRT18 NAP1L1 SERPINE2 NES GAP43 CRYL1 LSAMP

Column: 41598_2024_53381_MOESM13_ESM.csv--Table_S10_Stream_pseudotime_iPS_TSd2_transition_genes_branch_S0_to_S2
Genes (5): ZDBF2 NUP205 TENM3 HERC2 TRPM7

Column: 41598_2024_53381_MOESM16_ESM.csv--Unnamed_12
Genes (158): DNMT1 FUBP1 SOX4 BHLHE41 CEBPB NR2F6 KLF6 TBX3 ZBTB7C SP3 NFYA EPAS1 JUNB NFYC ZNF524 TFAP2A NFE2L2 GCM1 DDIT3 CUX1 YY1 GATA3 ATF3 FOXN3 CTCF ETV3 RELA GLI3 SP1 FOXK2 SNAI1 NFYB PKNOX1 HMG20B MBD2 EGR1 IRF7 NR2C2 ELF1 CEBPG FOXO6 GATA2 MSX2 STAT5B THRB SMARCC2 IRF3 TEAD3 TGIF1 ELF2 E2F4 CEBPA KLF5 SMAD2 CREM CREB3L1 YBX1 ETV4 MAFG OVOL1 STAT3 MLX POU2F1 HES2 PPARD NR2C1 FOXJ2 MYCN TFCP2 NR2F2 TEAD1 HAND1 RXRA HMBOX1 LCOR HINFP CREB1 PPARG TFEB FOSL2 ZNF75A FOXO4 SREBF1 NFIL3 PURA MEF2A ETS2 HIF1A ZNF350 NR3C1 BPTF JUND TFAP2C E2F8 ELF3 ZBTB7A MAFF STAT1 BRCA1 MTF1 DLX4 USF1 KLF8 DLX3 STAT2 SMARCC1 REL ATF6 ARID5B SOX13 RBPJ MITF GMEB1 ID2 MZF1 FOS KLF3 HES1 CEBPZ NFKB1 NFE2L1 MGA TET1 HMGA1 ZBED1 ZFHX3 ZNF274 MAFK TGIF2 KLF4 ATF1 MAX RFX3 ATF4 FOXJ3 STAT6 TCF7L2 GRHL1 ESRRG TCF12 ZNF143 ENO1 BMAL1 ESRRA HSF1 REST E2F6 FOXO3 TFCP2L1 ARID2 ZNF148 ZNF281 JUN HIC2 BACH1 SREBF2 NR6A1 RREB1

Column: 41598_2024_53381_MOESM16_ESM.csv--Unnamed_14; 41598_2024_53381_MOESM16_ESM.csv--Unnamed_16
Genes (159): LCOR ZNF350 ZNF281 DLX4 BRCA1 FOXO3 ATF6 NR2C1 TFAP2A OVOL1 TEAD1 E2F4 FOXO6 FOXK2 GATA2 HSF1 USF1 SREBF2 STAT3 NR2C2 TFCP2L1 NR6A1 THRB TCF12 ARID2 SMARCC1 RXRA FOXJ3 HMBOX1 CEBPZ JUNB IRF7 GATA3 ZNF274 MTF1 RBPJ TBX3 YY1 DLX3 EPAS1 MAFG HIF1A ZNF143 YBX1 STAT6 SOX4 MYCN RREB1 NFIL3 GMEB1 ATF3 HIC2 ID2 HMGA1 ETV3 CEBPA CTCF SOX13 CEBPG E2F8 DDIT3 MAX NFKB1 ZFHX3 HOMEZ NFYC GLI3 SNAI1 NR3C1 KLF3 REST TGIF1 ZNF524 FOXN3 SP3 MGA MZF1 HES1 NR2F2 KLF6 MSX2 MAFK ZBTB7A ZNF75A PKNOX1 SMAD2 STAT1 BHLHE41 SMARCC2 FUBP1 POU2F1 JUN NFYB ATF1 IRF3 HAND1 MITF TFEB KLF5 ELF2 NFE2L1 BPTF MBD2 TFCP2 KLF4 ATF4 RELA ELF1 CUX1 CREB3L1 HINFP GRHL1 NFE2L2 EGR1 HES2 MAFF ARID5B TGIF2 ESRRA JUND TET1 STAT5B ESRRG REL PURA SREBF1 TCF7L2 ZNF148 DNMT1 CREM PPARD ENO1 NR2F6 FOS STAT2 MEF2A RFX3 GCM1 MLX TEAD3 ZBTB7C ETS2 KLF8 ETV4 SP1 BACH1 PPARG CREB1 CEBPB E2F6 NFYA FOXJ2 HMG20B ZBED1 BMAL1 ELF3 FOXO4 TFAP2C FOSL2
